Paper: PMC11982463
Source: Rummagene, which extracts columns of genes from supplementary tables. Genes are given as human symbols even where the study used another organism, and not in the table's order.

Column: mmc1.docx-2-Primer
Genes (5): DUSP2, DUSP5, DUSP6, ACTB, DUSP4
